Paper: PMC12578829
Gene lists read by software from the paper's tables and supplementary files (Rummagene). Names were converted to human gene symbols, whatever the organism studied; row order is not kept.

Column: 41419_2025_8072_MOESM3_ESM.xlsx-Sheet1-Unnamed_1
Genes (123): ABHD11, ACO2, ACSF2, AKR1B10, AKR1C1, AKR1C2, AKR1C3, ALCAM, ALDH1A3, ANLN, ANXA6, ARF5, ASPH, ATP5ME, BCKDHA, BPHL, CALB2, CASP14, CAT, CAVIN1, CD14, CDK5RAP3, CISD1, CKMT1A, CNDP2, COQ9, CPT2, CRABP2, CTSB, CYP27A1, CYP4X1, DHRS3, DNAJC7, ECI2, F3, FAM114A1, FAM3C, FERMT2, FOLR1, GAA, GBE1, GBP2, GPT2, GPX4, H1-2, HFE, HIBADH, HIBCH, HINT2, HLA-C, HMGCS1, ICAM1, IDH1, ISOC2, ITGB1, KPNA2, LCN2, LDHB, LGALS3, MACROD1, MGLL, MMUT, MRPL13, MYO1B, NDUFV1, NFS1, NHERF1, NIPSNAP1, NOTCH3, NT5C2, NT5E, NUDCD2, OGFOD1, OXSR1, PALLD, PC, PCCB, PCK2, PDHX, PDK3, PDLIM7, PHGDH, PIR, PLCG2, PLIN2, PLOD2, PPIC, PPP2R2A, PSAT1, PSMD10, PSPH, PTGES2, PYCR1, RAB35, RBP1, RDH10, RRM2, S100A4, SCRN2, SDHB, SERPINA3, SHMT2, SLC1A5, SLC4A7, SOAT1, SQSTM1, STK10, SUCLG2, SULT2B1, SUPT5H, TACC3, TAP2, TFRC, TGFB2, TKFC, TMEM14C, TNFAIP2, TOMM20, TP53I3, TPD52L1, TPM1, TSTD1, UGDH
